Gene lists read by software from the paper's tables and supplementary files (Rummagene). Names were converted to human gene symbols, whatever the organism studied; row order is not kept.

Genes (15): AIRE BRCA1 COL9A3 CPT1B HOXA2 HOXA4 HOXA5 HOXA6 LTB4R2 MATN4 MCCC1 MSX1 NPY RAD18 VWA7
Column: bbae667.nxml-Table_1-Genes

Paper: PMC11658816
